Paper: PMC12673362
Source: Rummagene, which extracts columns of genes from supplementary tables. Genes are given as human symbols even where the study used another organism, and not in the table's order.

Column: RAF-25-0086.nxml-Table_1-Genes
Genes (6): CD300LG, GAPDH, JAG1, MMP9, NOS3, NOTCH4
